Paper: PMC5596588
Source: Rummagene, which extracts columns of genes from supplementary tables. Genes are given as human symbols even where the study used another organism, and not in the table's order.

Column: cddis2017407a.nxml--Gene
Caption: each gene was normalized to the expression of GAPDH. Primer sequences are listed in **Table 1**  Primers for real-time PCRSOD2GCLMGSTM1GSTM2GSTM3GSTM4SOD1
Genes (7): GCLM GSTM1 GSTM2 GSTM3 GSTM4 SOD1 SOD2
